Paper: PMC4951303
Source: Rummagene, which extracts columns of genes from supplementary tables. Genes are given as human symbols even where the study used another organism, and not in the table's order.

Column: oncotarget-07-18485.nxml--Genes
Caption: In this study, we assessed the promoter methylation of an six-gene panel (SFN, P**1**)  Sensitivity and specificity of serum-based detection of aberrantly methylated genes in all groupsMethylation PositivehMLH1RASSF1aP16PCDHGB7SFNHOXD13
Genes (5): CDKN2A HOXD13 MLH1 PCDHGB7 SFN
